Paper: PMC12109692
Gene lists read by software from the paper's tables and supplementary files (Rummagene). Names were converted to human gene symbols, whatever the organism studied; row order is not kept.

Column: oncoscience-12-620.nxml-Table_3-Gene
Genes (5): HOXB13, BRCA2, RNASEL, BRCA1, ELAC2
